Paper: PMC9388734
Gene lists read by software from the paper's tables and supplementary files (Rummagene). Names were converted to human gene symbols, whatever the organism studied; row order is not kept.

Column: fmolb-09-955705.nxml--Gene
Caption: 0.05 (Figure 2C). We further conducted a LASSO analysis to construct the risk signature (**Table 2**)  Prognostic genes generated by LASSO Cox analysisENOPH1ACAT1ALDH4A1FASASPG
Genes (5): FAS, ASPG, ALDH4A1, ENOPH1, ACAT1
